Gene lists read by software from the paper's tables and supplementary files (Rummagene). Names were converted to human gene symbols, whatever the organism studied; row order is not kept.

Genes (22): CHI3L1, CCR7, TNFAIP6, CXCR1, SLC2A1, PRDM1, CXCL12, CX3CR1, LGALS1, ICAM1, GLS, CXCR6, FLG, LIF, CD274, CCL2, PTGER2, NEDD9, BCL2, IL10, IDO1, PDCD1LG2
Column: 13287_2021_2330_MOESM3_ESM.docx-0-Gene_symbol
Caption: Next, we analyzed the expression profiles of essential 2**3**  Additional file 3: Supplementary Table 3. List of inflammation-related genes

Genes (16): EDN1, ITGB3, ITGA2, MMP14, ESM1, EDIL3, EPHB2, MMP1, EPHA2, CXCL8, PDGFC, ITGB5, LOXL2, IGFBP7, VEGFA, HGF
Column: 13287_2021_2330_MOESM2_ESM.docx-0-Gene_symbol
Caption: Next, we analyzed the expression profiles of essential **2**  Additional file 2: Supplementary Table 2. List of angiogenesis-related genes

Genes (8): CD40, CD80, CD86, THY1, NT5E, ALCAM, CD34, CD44
Column: 13287_2021_2330_MOESM1_ESM.docx-1-Antibody
Caption: cell banks (MCB), working cell banks (WCB), and preparation Stempeucel® has been published previously [**1**]  Additional file 1: Supplementary Table 1. Characterization of Stempeucel®-1 and 1A

Paper: PMC8108338
